Paper: PMC5701831
Source: Rummagene, which extracts columns of genes from supplementary tables. Genes are given as human symbols even where the study used another organism, and not in the table's order.

Column: v1.xml-Table_3-Gene_symbol
Genes (36): ABHD5, ACADM, ACAT2, ACSBG1, BCAT2, CCN1, CRAT, CTSG, DHRS11, EBP, FADS1, FASN, FDPS, GNPAT, HBEGF, HPS6, IER3, INSIG1, ME1, MINPP1, MPC2, MSMO1, MSRB1, NBAS, NDUFAF1, PEX3, PGRMC1, PSMD10, PXMP2, RDH11, RHOT2, SLC25A20, TEX261, TMEM97, TPM1, ZNHIT1

Column: v1.xml-Table_3-Gene_symbol_1
Genes (36): ACAA1, ACAA2, ACOX2, APMAP, APOC1, ATG4A, CISH, CLN8, DDRGK1, DNAJC15, ELOVL5, ETFDH, FASTKD1, FOXK2, GATD3, GCDH, HACD2, HMGCL, HSD11B1, HSD17B7, IDI1, LCMT2, PCTP, PLIN2, PPIF, PSME4, SAR1B, SC5D, SCYL3, SEH1L, SNX13, TFRC, TOB1, TRAP1, TSPAN6, TTC27

Column: v1.xml-Table_3-Gene_symbol_2
Genes (36): ACSL1, ADCK2, ATP5MC3, ATP6V0B, AZGP1, CALML3, CDKN1A, CHI3L1, COX7B, COXFA4, ELOVL4, ERG28, FDFT1, FDX1, GCSH, GK, H2AC25, HMGCR, HMGCS1, HSPD1, KIAA0232, MRPL11, NFRKB, NTAN1, PLIN3, PSMA4, QPCT, SAMM50, SLC25A1, SMPD3, SRD5A1, TIMM8B, TKT, TMEM41B, TXNDC9, UQCRH

Column: v1.xml-Table_4-GENE_SYMBOL
Genes (25): ACSL1, CISH, COX7B, COXFA4, CTSG, DHRS11, ERG28, ETFDH, FDFT1, GCSH, H2AC25, HACD2, HSD11B1, HSD17B7, ME1, MPC2, NDUFAF1, PEX3, PGRMC1, PSMD10, RHOT2, TKT, TMEM41B, TSPAN6, UQCRH
